Paper: PMC4259009
Gene lists read by software from the paper's tables and supplementary files (Rummagene). Names were converted to human gene symbols, whatever the organism studied; row order is not kept.

Column: v1.xml-Table_3-Gene_Name
Genes (10): UBR5 KPNA2 COL1A1 STING1 CDKN1A G3BP2 HSPA9 RANBP17 JUP SET
